Paper: PMC12619660
Gene lists read by software from the paper's tables and supplementary files (Rummagene). Names were converted to human gene symbols, whatever the organism studied; row order is not kept.

Column: v1.xml-Table_1-Model
Genes (41): JAK2, SRC, MAPK8, HDAC9, MAPK12, FGFR1, PLK1, HDAC4, CDK4, CSK, FCGR1A, JAK1, MET, HDAC10, HDAC6, HDAC1, PDK2, SYK, FGFR2, INSR, MAP2K1, GLI2, JAK3, HDAC2, HDAC7, CHEK1, AKT2, EGFR, MAPK1, HDAC3, BTK, HDAC5, KIT, HCK, CDK6, MAPKAPK2, HDAC8, PDPK1, TEK, EPHA2, PIM1
